Paper: PMC11088765 (part 2 of 4)
Gene lists read by software from the paper's tables and supplementary files (Rummagene). Names were converted to human gene symbols, whatever the organism studied; row order is not kept.

Column: 12967_2024_5268_MOESM2_ESM.xlsx-S2_GWAS_genes_from_DisGeNet-Unnamed_4
Genes (306): ABCB1 ABRAXAS1 ACOXL ADAMTS16 ADAR ADARB2 AHCYL1 AKAP6 AKR1C3 AKT1 AKT2 AKT3 ALDH2 ALK ANKLE1 AOPEP APC APEX1 ARHGEF10L ARL11 ARSA ATAD5 ATM ATP7B ATXN2 AURKA AXIN1 AXIN2 B2M BABAM1 BABAM2 BARD1 BLM BNC2 BOD1L1 BPIFC BRAF BRCA1 BRCA2 BRIP1 BUB1B BUB1B-PAK6 C11orf65 CAMK1 CAPG CAPN13 CARD11 CASP8 CASR CBL CCL2 CD274 CDH1 CDK14 CDKL2 CDKL5 CDKN1B CEBPA CGB5 CHEK1 CHEK2 CHMP4C CHRNB2 CMIP CNOT2 COL15A1 COL18A1 COMT CORO1B CTNNB1 CYP1A1 CYP1B1 DNM3 DNMT1 DNMT3B DPH1 EGFR ELN ENOSF1 EPHX1 EPM2AIP1 ERBB2 ERBB3 ERBB4 ERCC1 ERCC2 ERN1 ESR1 ESR2 EXO1 F8 FANCC FANCM FBXO11 FBXW7 FGF1 FGFR2 FIRRM FOXL2 FOXL2NB FRAS1 FRY FSHR GABRG3 GALT GATAD2A GNAI2 GPC6 GPR19 GPX6 GRB10 GSTA2 GSTM1 GSTM2 GSTM4 GSTO1 GSTO2 GSTP1 GSTZ1 HFE HLA-B HLA-DRB3 HLA-DRB5 HNF1B HOXA11 HOXB13 HOXD3 HRAS HUS1 ICAM1 ICAM4 IGF2 IL18 IL1A IL27 IL31 INCENP INS-IGF2 INSR INTS2 ITGB3 JAZF1 KCNH1 KCNMB3 KIF1B KIT KLC1 KLC3 KLK15 KLLN KMT5A KRAS KRT7 KRT8 KRTCAP3 L3MBTL3 LAMA3 LIN28B LMTK1 LOX LRFN2 LRRC37A2 LRRC43 LRRC56 LRRK2 LTF MAD1L1 MAML2 MAP3K1 MAPK3 MAST1 MAST4 MDM2 MED13 MELK MLH1 MLLT10 MMP1 MRE11 MRPL23 MRPS18C MRPS22 MSH2 MSH6 MT-CYB MT-ND6 MTHFD1 MTHFR MTR MTX1 MUC16 MUTYH MYO3A NBN NCAM2 NCLN NEK10 NFKB1 NLRP2 NME1 NME1-NME2 NMI NOS3 NRAS NRBP1 NRG3 NSF NSUN4 NTRK1 NUAK2 OGG1 OPCML OSGEP OVCA2 PAK6 PALB2 PATL2 PAX8 PDCD1 PGR PHB1 PIK3CA PIK3CB PLAU PLCG1 PLEKHM1 PLK2 PMS2 POLE POLR1G PON1 POU5F1B PPP2R1A PRKN PRPSAP1 PTEN PTGS2 PTH PTPRCAP RAD50 RAD51B RAD51C RAD51D RAD52 RALY RASSF1 RASSF2 RCCD1 RPS6KB2 RRAS2 RSPO1 RTCB RUVBL1 RYK SELE SH2B3 SH2D4B SHMT1 SKAP1 SLC13A5 SLC9A9 SLK SMC2 SNCAIP SNRK SOD2 SPEG SRGAP1 STAG3 STK11 SULF1 SYNPO2 TAB2 TEK TEP1 TERT TEX14 THEMIS2 THSD7A TIPARP TNFRSF10A TNK2 TP53 TP73 TRAF2 TSTD1 TTC28 TTN TUBA1C UBE2F UGT2A1 UGT2A2 ULK1 USF1 USHBP1 VDR VEGFA WEE2 WNT4 WRAP53 XPC XRCC1 XRCC2 XRCC3 ZMYND10 ZNF423

Column: 12967_2024_5268_MOESM4_ESM.xlsx-S1_Breast-test_ligand
Genes (232): A2M ADAM12 ADAM15 ADAM17 ADAM9 ADM AGRN AIMP1 ALCAM ALOX5AP ANGPT2 ANXA1 APOE APP AREG ARF1 BMP2 C3 CADM1 CALM1 CALM2 CALM3 CALR CCK CCL2 CCL20 CCL22 CCL28 CCL3 CCL4 CCL5 CCL8 CCN1 CCN2 CCN5 CD2 CD200 CD24 CD320 CD34 CD40 CD58 CD86 CD99 CDH3 CDH5 CEACAM1 CELSR1 CELSR2 CFH CLCF1 CLEC11A CLSTN1 CMTM6 CMTM8 COL18A1 COL1A1 COL4A1 COL5A3 COMP COPA CRLF2 CSF1 CSF3 CTSG CX3CL1 CXCL10 CXCL12 CXCL13 CXCL14 CXCL16 CXCL2 CXCL3 CXCL5 CXCL6 CXCL9 DCHS1 DLK1 DLL1 DLL4 DSC2 DSG2 EBI3 EDN1 EFNA1 EFNA4 EFNB1 EFNB2 EREG ESAM F11R FAT1 FBN1 FBRS FGF2 FGF7 FN1 GAL GAS6 GDF15 GLG1 GMFB GPI GPNMB GRN GRP GSTP1 GZMB HAS2 HBEGF HDGF HEBP1 HGF HLA-A HLA-C HLA-DMA HLA-DRA HLA-E HLA-F HMGB1 HMGB2 HSP90B1 HSPG2 ICAM1 ICAM2 ICAM3 IL10 IL18 IL1A IL1B IL1RN IL33 IL6 INHBA INHBB ITGAM ITGB1 ITGB2 JAG1 JAG2 JAM2 JAM3 KITLG LAMB1 LAMB2 LAMC2 LGALS3 LIF LRPAP1 LTB LTF MANF MAPT MDK MIF MMP9 NAMPT NECTIN2 NENF NFASC NGF NID1 NMB NPNT NPTN NRG1 NTN4 NUCB2 OSM PCDH1 PCDH7 PDGFA PDGFB PECAM1 PGF PIK3CB PLAT PLAU PLXNB2 PROS1 PSAP PSEN1 PTGS2 PTHLH PTN PTPRC PTPRF PTPRM PVR RABEP1 RARRES2 RPS19 RSPO3 RTN4 SAA1 SCGB3A1 SELE SELL SELPLG SEMA3C SEMA3F SEMA5A SEMA7A SERPINA1 SERPINE1 SERPINE2 SERPING1 SFRP2 SPP1 TAC1 TFF1 TFPI TGFB1 THBS1 THBS2 TIGIT TIMP1 TNC TNF TNFSF10 TNFSF12 TNFSF13B VCAM1 VEGFA VEGFB VEGFC VEGFD VWF WNT2 WNT5A XCL1 YARS1

Column: 12967_2024_5268_MOESM4_ESM.xlsx-S2_Colon-test_ligand
Genes (203): A2M ADAM12 ADAM15 ADAM9 ADM AGRN AIMP1 ALCAM ALOX5AP ANGPT2 ANGPTL1 ANXA1 APLN APOE APP AREG BMP4 BMP7 C3 CADM1 CADM2 CADM3 CALM1 CALM2 CALM3 CALR CCL11 CCL13 CCL2 CCL20 CCL28 CCL4 CCL5 CCN1 CCN2 CCN5 CD200 CD226 CD24 CD320 CD34 CD40 CD40LG CD58 CD99 CDH2 CDH6 CDHR1 CDHR5 CEACAM1 CFH CLDN11 CLEC11A CLSTN1 CMTM6 COL18A1 COL1A1 COL4A1 COL5A3 COMP CSF1 CX3CL1 CXCL12 CXCL13 CXCL16 CXCL2 CXCL3 CXCL6 DCHS1 DLL1 DSC2 DSG2 EBI3 EFEMP1 EFNB1 EREG F8 FAM3D FAT1 FBN1 FGF13 FGF7 FGF9 FN1 GAS6 GPI GPNMB GREM1 GRN GSTP1 GUCA2A GUCA2B GZMB HDGF HLA-A HLA-C HLA-DMA HLA-DRA HLA-E HLA-F HLA-G HMGB1 HMGB2 HSP90B1 HSPG2 ICAM1 ICAM2 IFNG IGF1 IL11 IL18 IL1RN IL2 IL33 IL34 IL6 INHBA ITGB1 ITGB2 ITGB7 JAG1 JAM2 KITLG LAMA2 LAMB1 LAMB2 LAMC2 LEFTY1 LGALS3 LIF LRPAP1 LTB MANF MDK MIF MMP9 MPZ NAMPT NCAM1 NEGR1 NENF NFASC NID1 NMU NRXN1 NTN4 NUCB2 OSM PCDH9 PDGFA PDGFB PDGFC PECAM1 PGF PLAT PLAU PLXNB2 PROS1 PSAP PTGS2 PTHLH PTN RARRES2 RGMA RPS19 RSPO3 SELE SELL SELP SELPLG SEMA3B SEMA3C SEMA3E SEMA3F SEMA5A SERPINA1 SERPINE1 SERPINE2 SERPING1 SFRP2 SLIT2 SPP1 TFF1 TFPI TGFB1 TGFB3 THBS1 THBS2 THBS4 TIGIT TIMP1 TNC TNF TNFSF10 TNFSF12 VCAM1 VEGFA VEGFC VWF WNT2 WNT5A XCL1 XCL2

Column: 12967_2024_5268_MOESM4_ESM.xlsx-S3_Liver-test_ligand
Genes (226): A2M ADAM12 ADAM15 ADAM17 ADAM9 ADM AGRN AGT ALCAM ALOX5AP ANGPT2 ANGPTL1 ANGPTL3 ANXA1 APOA1 APOE APP AREG BMP2 BTLA C3 CALM1 CALM2 CALM3 CALR CCL14 CCL2 CCL20 CCL21 CCL22 CCL23 CCL3 CCL3L3 CCL4 CCL4L1 CCL5 CCN1 CCN2 CD2 CD200 CD28 CD34 CD40 CD40LG CD6 CD70 CD80 CD99 CDH3 CDH5 CEACAM1 CELSR1 CFH CLDN11 CLEC11A CLSTN1 CMTM6 CMTM8 COL18A1 COL1A1 COL4A1 COL5A3 COMP COPA CRTAM CSF1 CXCL10 CXCL12 CXCL13 CXCL14 CXCL16 CXCL2 CXCL3 CXCL6 CXCL9 DKK1 DKK2 DSG2 DUSP18 EBI3 EFEMP1 EFNA1 EFNB2 EREG ESAM F11R F8 FASLG FAT1 FBN1 FGA FGF7 FN1 GAS6 GDF15 GPI GPNMB GRN GSTP1 GZMB HAMP HAS2 HBEGF HDGF HEBP1 HGF HLA-A HLA-C HLA-DMA HLA-DRA HLA-E HLA-F HMGB1 HMGB2 HSP90B1 HSPG2 ICAM1 ICAM2 ICAM3 ICOSLG IFNG IGF1 IGF2 IL16 IL18 IL1B IL1RN IL33 IL6 INHBA ITGA4 ITGAL ITGB1 ITGB2 ITGB7 JAG1 JAG2 JAM2 KNG1 LAMA2 LAMB1 LAMB2 LAMC2 LGALS3 LIF LIPH LRPAP1 LTB MAG MANF MDK MIF NAMPT NENF NFASC NGF NID1 NMB NMU NPW NRG1 NTN4 NTS NUCB2 OSM PCDH1 PCDH7 PDGFA PDGFD PGF PLAT PLAU PLEKHO2 PLXNB2 PROC PROS1 PSAP PTGS2 PTHLH PTN PTPRC PTPRF PTPRM RARRES2 RELN ROBO1 RPS19 RSPO3 RTN4 SAA1 SCGB3A1 SELE SELL SELPLG SEMA3C SEMA3F SEMA4D SEMA7A SERPINA1 SERPINC1 SERPINE1 SERPINE2 SERPING1 SFRP2 SLIT2 SPN SPP1 TF TFPI TGFB1 THBS1 THBS2 TIGIT TIMP1 TNC TNF TNFSF10 TNFSF13B TNFSF4 TTR VCAM1 VEGFA VEGFC VTN XCL2 ZP3

Column: 12967_2024_5268_MOESM4_ESM.xlsx-S4_Lung-test_ligand
Genes (172): A2M ADAM15 ADAM17 ADAM9 ADM AGRP ALCAM ALOX5AP AMIGO2 ANXA1 APOE AREG ARF1 BMP2 C3 CADM1 CALCA CALM1 CALM2 CALM3 CALR CAMP CCL13 CCL17 CCL2 CCL20 CCL23 CCL3 CCL3L3 CCL4 CCL5 CCN1 CCN2 CD2 CD200 CD226 CD24 CD28 CD320 CD34 CD40 CD40LG CD6 CD70 CD86 CD99 CDH1 CEACAM1 CELSR1 CLEC11A CMTM6 CMTM8 COL18A1 COL1A1 COL4A1 COL5A3 CRTAM CSF1 CXCL10 CXCL13 CXCL14 CXCL16 CXCL2 CXCL3 CXCL5 CXCL8 CXCL9 DSG2 DUSP18 EDN1 EFEMP1 EFNA1 EREG ESAM FBN1 FLRT3 FLT3LG FN1 GAS6 GLG1 GPI GPNMB GRN GSTP1 GZMB HAMP HBEGF HDGF HEBP1 HMGB1 HMGB2 HSP90B1 HSPG2 ICAM1 ICAM2 ICAM3 IFNG IGF1 IGF2 IL10 IL18 IL1A IL1B IL1RN INHBA ITGA4 ITGAL ITGAM ITGB1 ITGB2 ITGB7 LAMB1 LGALS3 LRPAP1 LTB MANF MDK MIF MMP9 NAMPT NECTIN2 NENF NMB NPNT NPW NTN4 OSM PDGFA PDGFC PECAM1 PLAT PLAU PLXNB2 PSAP PTN PTPRC RARRES2 RPS19 RTN4 SCGB3A1 SELE SELL SELPLG SEMA3B SEMA5A SEMA7A SERPINA1 SERPING1 SFRP2 SPN SPP1 TFF1 TFPI TGFB1 THBS1 THBS2 TIGIT TIMP1 TNC TNFSF10 TNFSF13B TNFSF14 TNFSF4 TNFSF9 ULBP2 UTS2 VCAM1 VEGFA VWF WNT5A XCL1 XCL2

Column: 12967_2024_5268_MOESM4_ESM.xlsx-S5_Ovary-test_ligand
Genes (155): A2M ADAM12 ADAM15 ADAM17 ADAM9 ADM AGRN ALCAM ALOX5AP ANGPT2 ANGPT4 ANGPTL1 ANXA1 APOE APP AREG ARF1 ASIP BMP4 BMP7 C3 CADM1 CALM1 CALM2 CALM3 CALR CCL14 CCL2 CCL21 CCL3 CCL3L3 CCL4 CCL5 CCN1 CCN2 CCN5 CD2 CD200 CD24 CD28 CD34 CD40 CD99 CFH CLDN11 CLEC11A CMTM6 COL18A1 COL1A1 COL4A1 COL5A3 COMP COPA CXCL12 CXCL14 CXCL2 CXCL3 CXCL6 CXCL8 DKK1 DSC3 EBI3 EDN1 EFEMP1 EFNA5 FAT1 FBN1 FGF1 FGF7 FLRT2 FLRT3 FN1 GAS6 GPI GPNMB GRN GSTP1 GZMB HAMP HBEGF HDGF HEBP1 HLA-A HLA-B HLA-C HLA-DMA HLA-DRA HLA-E HMGB1 HMGB2 HSP90B1 HSPG2 ICAM2 IGF1 IGF2 IL10 IL18 IL33 IL6 INHBA ITGAM ITGB1 ITGB2 LAMA2 LAMB1 LAMB2 LGALS3 LTB MAG MANF MDK MIF MMP9 MST1 NAMPT NEGR1 NGF NID1 NPTN PCDH7 PDGFA PDGFC PGF PLAT PLAU PROS1 PSAP PTN RARRES2 RPS19 RSPO3 SEMA3C SEMA3F SEMA5A SERPINA1 SERPINE1 SERPINE2 SERPING1 SFRP2 SPP1 TFPI TGFB1 TGFB3 THBS1 THBS2 TIMP1 TNC TNFSF10 TNFSF12 TNFSF13B TNFSF14 VTN WNT5A XCL1 XCL2

Column: 12967_2024_5268_MOESM4_ESM.xlsx-S6_URs_and_DSs_for_each_cancer-S6_URs_and_DSs_for_each_cancer
Genes (233): A2M ADAM12 ADAM15 ADAM17 ADAM9 ADM AGRN AIMP1 ALCAM ALOX5AP ANGPT2 ANXA1 APOE APP AREG ARF1 BMP2 C3 CADM1 CALM1 CALM2 CALM3 CALR CCK CCL2 CCL20 CCL22 CCL28 CCL3 CCL4 CCL5 CCL8 CCN1 CCN2 CCN5 CD2 CD200 CD24 CD320 CD34 CD40 CD58 CD86 CD99 CDH3 CDH5 CEACAM1 CELSR1 CELSR2 CFH CLCF1 CLEC11A CLSTN1 CMTM6 CMTM8 COL18A1 COL1A1 COL4A1 COL5A3 COMP COPA CRLF2 CSF1 CSF3 CTSG CX3CL1 CXCL10 CXCL12 CXCL13 CXCL14 CXCL16 CXCL2 CXCL3 CXCL5 CXCL6 CXCL9 DCHS1 DLK1 DLL1 DLL4 DSC2 DSG2 EBI3 EDN1 EFNA1 EFNA4 EFNB1 EFNB2 EREG ESAM F11R FAT1 FBN1 FBRS FGF2 FGF7 FN1 GAL GAS6 GDF15 GLG1 GMFB GPI GPNMB GRN GRP GSTP1 GZMB HAS2 HBEGF HDGF HEBP1 HGF HLA-A HLA-C HLA-DMA HLA-DRA HLA-E HLA-F HMGB1 HMGB2 HSP90B1 HSPG2 ICAM1 ICAM2 ICAM3 IL10 IL18 IL1A IL1B IL1RN IL33 IL6 INHBA INHBB ITGAM ITGB1 ITGB2 JAG1 JAG2 JAM2 JAM3 KITLG LAMB1 LAMB2 LAMC2 LGALS3 LIF LRPAP1 LTB LTF MANF MAPT MDK MIF MMP9 NAMPT NECTIN2 NENF NFASC NGF NID1 NMB NPNT NPTN NRG1 NTN4 NUCB2 OSM PCDH1 PCDH7 PDGFA PDGFB PECAM1 PGF PIK3CB PLAT PLAU PLXNB2 PROS1 PSAP PSEN1 PTGS2 PTHLH PTN PTPRC PTPRF PTPRM PVR RABEP1 RARRES2 RPS19 RSPO3 RTN4 SAA1 SCGB3A1 SELE SELL SELPLG SEMA3C SEMA3F SEMA5A SEMA7A SERPINA1 SERPINE1 SERPINE2 SERPING1 SFRP2 SPP1 TAC1 TFF1 TFPI TGFB1 THBS1 THBS2 TIGIT TIMP1 TNC TNF TNFSF10 TNFSF12 TNFSF13B UCN2 VCAM1 VEGFA VEGFB VEGFC VEGFD VWF WNT2 WNT5A XCL1 YARS1

Column: 12967_2024_5268_MOESM4_ESM.xlsx-S6_URs_and_DSs_for_each_cancer-Unnamed_1
Genes (2121): A2M A4GALT AATF ABCA1 ABCC3 ABCC5 ABCF1 ABCG1 ABHD2 ABI3 ABI3BP ABL1 ABL2 ABLIM1 ACADVL ACAN ACAP1 ACE ACKR3 ACP5 ACSL4 ACSL5 ACTA2 ACTB ACTN1 ACVRL1 ADA2 ADAM10 ADAM12 ADAM15 ADAM17 ADAM9 ADAMTS1 ADAMTS2 ADAMTS4 ADAMTS9 ADD3 ADGRL2 ADGRL4 ADIPOR1 ADK ADM ADNP ADRB2 AEN AFF1 AFF4 AGO2 AGPAT1 AGPAT2 AGPAT5 AGR3 AGTR1 AGTRAP AHCYL1 AHI1 AHNAK AHR AIF1 AIG1 AIMP2 AK2 AKAP1 AKAP12 AKAP13 AKR1C3 AKT1 ALDH1A1 ALDH1A3 ALDH3B2 ALDH7A1 ALDOA ALKBH5 ALOX5 ALOX5AP AMDHD2 AMOTL1 AMPD3 AMZ2 ANGPT2 ANGPTL2 ANGPTL4 ANKRD11 ANKRD12 ANKRD28 ANKRD33B ANKRD44 ANO6 ANP32A ANXA1 ANXA2 ANXA3 ANXA4 ANXA5 ANXA7 ANXA9 AOC3 AP1S1 APBA2 APBB2 APEX1 APLNR APOD APOE APP APPL1 APRT AQP1 AQP3 AQP9 AR ARAP3 ARC AREG ARF3 ARF5 ARHGAP5 ARHGDIA ARHGEF15 ARHGEF2 ARHGEF3 ARID1A ARID1B ARID4A ARID5A ARID5B ARL13B ARL4A ARL4C ARLN ARMCX1 ARPC2 ARRDC2 ARSG ARSJ ASAP2 ASH1L ASNS ASPH ASPN ASS1 ASXL1 ATF3 ATF4 ATG5 ATOH8 ATP1A1 ATP1B1 ATP2A2 ATP2B1 ATP8B1 ATRX ATXN1 AUTS2 AZIN1 B2M B3GAT3 B4GALT1 BACH1 BAD BAG1 BAG3 BAIAP2 BAMBI BANF1 BANP BASP1 BATF BAX BCAR1 BCAR3 BCL11A BCL11B BCL2 BCL2A1 BCL2L1 BCL2L11 BCL3 BCL6 BCLAF1 BDKRB1 BGN BHLHE40 BID BIRC2 BIRC3 BLCAP BMP1 BMP2 BMP2K BMPR1B BMPR2 BNC2 BNIP2 BNIP3 BOP1 BORCS7 BRAF BRD2 BSG BST2 BTG1 BTG2 BUB3 BUD23 BZW1 C12orf57 C12orf75 C19orf33 C1QB C1QBP C1QC C1QTNF1 C1QTNF3 C1QTNF6 C1R C1S C1orf122 C1orf162 C2 C3 C5AR1 C5orf15 C6orf132 C7 CA12 CAB39 CACNA1D CACNA1H CADM1 CALCRL CALD1 CALM1 CALM2 CALM3 CALML5 CALR CAMK4 CAMTA1 CAP1 CAPG CAPN2 CAPZA1 CARD19 CASKIN2 CASP3 CASQ2 CAT CAV1 CAVIN1 CBLB CBR3 CBX4 CBX5 CCDC107 CCDC124 CCDC85B CCDC86 CCL2 CCL20 CCL22 CCL28 CCL3 CCL3L1 CCL4 CCL4L2 CCL5 CCL8 CCN1 CCN2 CCN5 CCND1 CCND2 CCND3 CCNI CCNL1 CCR1 CCR7 CCT2 CCT5 CD14 CD163 CD164 CD24 CD300A CD300E CD320 CD34 CD36 CD3E CD3G CD4 CD40 CD44 CD46 CD52 CD55 CD59 CD69 CD7 CD74 CD79A CD79B CD82 CD83 CD86 CD8B CD9 CDC37 CDC42EP3 CDC42EP4 CDCP1 CDH11 CDH13 CDH3 CDH5 CDK4 CDK6 CDKN1A CDKN1C CEACAM1 CEBPA CEBPB CEBPD CELF2 CELSR2 CENPX CEP15 CEP57 CERT1 CFD CFH CFI CFL1 CFLAR CHD2 CHD3 CHD4 CHD9 CHI3L1 CHI3L2 CHID1 CHML CHMP2A CHN1 CHPF CHRDL1 CHST15 CIB1 CIITA CIRBP CISD1 CITED2 CKB CKS1B CKS2 CLCF1 CLCN3 CLDN1 CLDN15 CLDN4 CLDN5 CLEC2B CLEC5A CLIC1 CLIC4 CLIC6 CLIP1 CLK1 CLTC CLU CMA1 CMBL CMIP CNN1 CNN2 CNOT12 CNPY2 CNST COBL COL10A1 COL11A1 COL12A1 COL15A1 COL17A1 COL18A1 COL1A1 COL1A2 COL3A1 COL4A1 COL4A2 COL5A1 COL5A3 COL6A2 COL6A3 COL8A1 COMP COMT COPS3 COPS6 COPS9 CORO1C COTL1 COX17 COX5A COX7A1 COX7A2L CPA3 CPE CPEB4 CPT1A CRABP2 CREB3L2 CREB5 CREBBP CREBZF CRELD2 CREM CRIM1 CRIP1 CRIP2 CRISPLD2 CRY1 CRYAB CRYBG3 CSF1 CSF1R CSF2RA CSF2RB CSF3 CSF3R CSGALNACT1 CSNK1A1 CSNK1D CSNK2B CSPG4 CSRNP1 CSRP1 CST6 CTBP1 CTHRC1 CTLA4 CTNNA1 CTNNB1 CTNND1 CTSB CTSH CTSK CTSZ CUEDC2 CUTA CX3CL1 CXCL1 CXCL10 CXCL12 CXCL13 CXCL14 CXCL16 CXCL17 CXCL2 CXCL3 CXCL5 CXCL6 CXCL8 CXCL9 CXCR4 CXCR6 CXXC5 CYB5D1 CYB5R4 CYBA CYBB CYCS CYLD CYP1A1 CYP1B1 CYP27B1 CYTH2 DAAM2 DAB2 DAP3 DCLK1 DCN DDAH2 DDB1 DDIT3 DDIT4 DDX17 DDX5 DDX6 DEFB1 DEGS2 DENND2B DENND4A DGKZ DHRS2 DHRS3 DIAPH1 DLC1 DLK1 DLL1 DLL4 DMD DNAJA1 DNAJB9 DNAJC1 DNMT1 DOCK2 DPYSL2 DPYSL3 DRAM1 DRG1 DST DUSP1 DUSP16 DUSP22 DUSP4 DUSP5 DUSP6 DUSP7 DYSF E2F6 EBF1 EBI3 EBNA1BP2 ECE1 ECHDC2 ECSCR EDIL3 EDN1 EDNRA EDNRB EEF1A1 EEIG1 EFEMP1 EFHD1 EFNA1 EFNB1 EFNB2 EGFL6 EGFL7 EGFLAM EGFR EGLN1 EGR1 EGR3 EHD1 EIF2AK2 EIF2S2 EIF3B EIF3I EIF3L EIF4A2 EIF4B EIF4E EIF4EBP1 EIF4G1 EIF5A ELAPOR1 ELF1 ELF3 ELK3 ELL2 ELMO1 ELN ELOB ELOVL5 ELOVL7 EMC6 EMG1 EMILIN1 EMP1 EMP3 ENG ENO1 ENPP1 ENPP2 ENSA EPAS1 EPB41L3 EPC1 EPHA2 EPHA4 EPHX1 ERBB2 ERBB3 ERBB4 ERCC1 EREG ERF ERG ERGIC1 ERH ERN1 ERO1B ERP29 ERRFI1 ESAM ESR1 ESRP1 ETF1 ETFB ETS1 ETS2 ETV5 EVA1A EVI2A EVL EZH2 EZR F12 F13A1 F3 FABP4 FADS3 FAH FAM107B FAM110D FAM114A1 FAM162A FAM174B FAM174C FARP1 FAS FASN FASTKD2 FBL FBLN2 FBLN5 FBN1 FBRS FBXO25 FBXO32 FCER1G FCGR1A FCGR2B FCGR3A FCGRT FEM1C FERMT2 FGF2 FGF7 FGFBP1 FGFR1 FGR FHL2 FIBIN FIBP FILIP1 FILIP1L FKBP10 FKBP1A FKBP2 FKBP3 FKBP5 FKBP8 FLI1 FLNB FLNC FLOT1 FLT1 FLT4 FMOD FN1 FNBP1 FNBP1L FNDC3A FNDC3B FOS FOSB FOSL1 FOSL2 FOXA1 FOXC1 FOXF1 FOXN3 FOXO3 FOXP1 FOXS1 FRG1 FRMD4B FRMD6 FRY FRZB FSCN1 FST FSTL1 FSTL3 FTH1 FTL FURIN FXYD1 FXYD3 FYB1 GAB2 GABARAPL1 GADD45A GADD45B GADD45G GAL GALNT6 GAMT GAPDH GART GAS1 GATA2 GATA3 GATAD2A GBP1 GBP2 GCH1 GCLC GCLM GCNA GDF15 GET1 GFER GFOD1 GFOD2 GFRA1 GGT5 GJA1 GJA5 GJB2 GJC1 GK GLB1 GLI3 GLIS3 GLRX GLRX2 GLS GLT8D2 GNA15 GNAI2 GNAQ GNAS GNG12 GNL1 GNL3 GOLPH3L GOPC GPAT3 GPBP1 GPC3 GPC6 GPI GPR132 GPR171 GPR183 GPR34 GPRC5A GPRC5B GPRC5C GPSM3 GPX4 GRB10 GRB2 GREB1 GRWD1 GSDMD GSN GSTM3 GSTO1 GSTP1 GTF2F2 GTF2H2 GTF2I GTPBP4 GULP1 GZMA GZMB H1-0 H1-2 H2AC25 H2AC6 H2AJ H2AX H2AZ1 H2BC21 H2BC5 H3-3A H3-3B H4C3 HAS2 HAT1 HBEGF HBP1 HCFC1R1 HCK HCST HDAC1 HDAC2 HDAC5 HDAC7 HDGF HEBP1 HELZ HERPUD1 HES1 HES4 HEXIM1 HGF HIF1A HIVEP1 HIVEP2 HIVEP3 HK2 HLA-B HLA-DMA HLA-DMB HLA-DRA HLA-DRB5 HLA-E HLA-F HMGA1 HMGA2 HMGB1 HMGCS1 HMOX1 HNMT HNRNPA1 HNRNPA2B1 HNRNPC HNRNPD HNRNPF HNRNPR HNRNPUL1 HOMER1 HOOK2 HOXB2 HOXB3 HOXB7 HOXC9 HOXD9 HPCAL1 HPGDS HPRT1 HS3ST2 HSP90AA1 HSP90AB1 HSP90B1 HSPA1A HSPA1B HSPA4 HSPA5 HSPA8 HSPA9 HSPB1 HSPD1 HSPE1 HSPG2 HSPH1 ICA1 ICAM1 ICAM2 ICOS ID1 ID2 ID3 IDO1 IDS IER2 IER3 IER5 IFI16 IFI27 IFI44 IFI44L IFI6 IFIT3 IFITM1 IFITM3 IFNGR1 IFNLR1 IFRD1 IFRD2 IFT20 IFT43 IGBP1 IGF2BP2 IGFBP2 IGFBP3 IGFBP5 IGSF6 IKBKB IKZF3 IL10 IL10RA IL13RA1 IL18 IL18R1 IL1A IL1B IL1R1 IL1R2 IL1RN IL2RA IL2RG IL32 IL33 IL3RA IL4I1 IL4R IL6 IL6R IL6ST IL7R ILK ILRUN IMP3 IMPDH2 INHBA INHBB INPP5D INSIG1 INSR IPO7 IQGAP1 IRAG1 IRF1 IRF2BP2 IRF2BPL IRF7 IRF8 IRX3 ISG20 ISG20L2 ISYNA1 ITGA1 ITGA2 ITGA3 ITGA5 ITGA6 ITGA7 ITGAM ITGAV ITGAX ITGB1 ITGB1BP1 ITGB2 ITGB4 ITGB5 ITGB6 ITPRID2 IVNS1ABP JAG1 JAG2 JAM3 JAML JARID2 JCAD JCHAIN JMJD1C JOSD1 JUN JUNB JUND JUP KANK1 KANSL1 KAT2B KAT6A KAZN KCNE4 KCNJ8 KCNK15 KCNMA1 KCNN3 KCNN4 KDM6B KDR KHDRBS1 KIAA0040 KIAA1217 KIF1B KIF1C KIF22 KIFC3 KITLG KLF10 KLF13 KLF2 KLF4 KLF5 KLF6 KLF9 KLHL21 KLRC1 KLRD1 KPNA2 KPNB1 KRAS KRT10 KRT14 KRT15 KRT16 KRT17 KRT18 KRT19 KRT23 KRT5 KRT7 KRT8 KRT81 KRTCAP2 KRTCAP3 KTN1 KYNU LAMA4 LAMA5 LAMB1 LAMB3 LAMC1 LAMC2 LAPTM4B LAPTM5 LASP1 LAT LAT2 LBH LBR LCK LCN2 LCOR LCP1 LCP2 LDB2 LDHA LDLR LGALS1 LHFPL6 LIF LIFR LILRB4 LILRB5 LIMA1 LMBR1 LMBRD1 LMNA LMO2 LMO4 LMO7 LOX LOXL1 LOXL2 LPAR6 LPCAT2 LPIN1 LPL LPP LRFN5 LRIF1 LRP1 LRPPRC LRRC17 LRRC59 LRRC8A LRRFIP1 LSM2 LSM5 LSM7 LSP1 LST1 LTB LTBP1 LTBP3 LTBP4 LTBR LTC4S LTF LUM LXN LY86 LY96 LYL1 LYZ M6PR MACF1 MAF MAF1 MAFF MAFG MAFK MAGI1 MAGT1 MAL2 MALL MAML2 MAN1A1 MANSC1 MAOB MAP1LC3A MAP1LC3B MAP2K1 MAP2K3 MAP3K1 MAP3K11 MAP3K13 MAP3K8 MAP4 MAP4K5 MAP7D1 MAPK1 MAPK3 MAPK6 MAPK8 MARCO MAT2A MAX MAZ MB MBNL1 MBP MCL1 MCRIP2 MCTS1 MDK MDM2 MDM4 MECOM MECP2 MED13 MED21 MED29 MEF2A MEF2C MEF2D MEIS2 MET METAP2 METRNL METTL26 MFGE8 MFNG MGP MGST1 MGST2 MICAL2 MIDEAS MIDN MIF MKNK2 MLEC MLLT11 MLLT6 MLPH MMP1 MMP10 MMP11 MMP12 MMP14 MMP2 MMP3 MMP7 MMP9 MORF4L2 MPRIP MPZL2 MRGPRF MRPL23 MRPL24 MRPL27 MRPL34 MRPL40 MRPS18B MRPS30 MS4A6A MSC MSN MSR1 MSX1 MT1A MT1G MT1X MT2A MTA1 MTF2 MTUS1 MUC1 MVP MX1 MXD1 MXD4 MXI1 MYADM MYB MYC MYH9 MYL12B MYLK MYO1C MYO1G MYO5B MYOM2 NAA38 NAA50 NABP1 NACA NAIP NAMPT NAV1 NAV2 NBDY NBL1 NCF1 NCOA3 NCOR1 NCOR2 NCS1 NDN NDRG1 NDRG2 NDST1 NDUFAF8 NDUFS2 NDUFV2 NEDD4L NEDD9 NEK6 NET1 NEURL1B NFASC NFAT5 NFE2L1 NFE2L2 NFIA NFIB NFIC NFIL3 NFIX NFKB1 NFKB2 NFKBIA NFKBIB NFKBIE NFKBIZ NGF NHERF1 NIBAN2 NICOL1 NID2 NIPBL NLRP1 NLRP3 NMB NME1 NNMT NOL3 NOLC1 NOS3 NOSTRIN NOTCH1 NOTCH2 NOTCH3 NOTCH4 NPAS2 NPC2 NPM1 NPR1 NPTN NPY1R NQO1 NQO2 NR1H2 NR2F1 NR2F2 NR2F6 NR3C1 NR4A1 NR4A2 NR4A3 NRG1 NRGN NRIP1 NRN1 NRP1 NRP2 NSD1 NSMCE1 NTHL1 NTRK2 NUCLEOLIN NUMA1 NUMB NUP153 NUP214 NUP88 NUP98 NUPR1 NXF1 NXT1 OAS1 OAT OCIAD2 ODC1 ODF2L OLFM1 OLFML2A OLFML2B OLR1 OMD OPTN ORAI1 OSM OXTR P4HA2 P4HB PA2G4 PABPC1 PABPC4 PAF1 PAK1 PAK1IP1 PALLD PALM2AKAP2 PALS1 PAPPA PARD6B PARP1 PARP14 PARP8 PATZ1 PBRM1 PCBP1 PCBP2 PCDH1 PCDH12 PCDH17 PCDH7 PCGF2 PCGF3 PCLAF PCOLCE PCSK5 PCYOX1 PDCD4 PDCD6IP PDE4A PDE4B PDE4D PDE4DIP PDE5A PDGFA PDGFB PDGFRB PDIA3 PDK4 PDLIM2 PDLIM3 PDLIM7 PDPN PECAM1 PEDS1 PEG10 PELI1 PELO PER1 PERP PES1 PFDN6 PFKFB3 PFN1 PGF PGR PHACTR1 PHC2 PHF23 PHF5A PHLDA1 PHLDA2 PHLDB1 PHLDB2 PICALM PIERCE1 PIGR PIK3C2B PIK3CB PIK3R1 PIK3R3 PIK3R5 PIM1 PIM3 PIN1 PIP PIP5K1C PITX1 PKM PLAAT2 PLAT PLAU PLAUR PLCB1 PLCG2 PLEC PLEK PLEKHG2 PLEKHM1 PLK3 PLN PLOD2 PLPP3 PLSCR1 PLVAP PLXDC1 PLXDC2 PLXNC1 PLXND1 PMAIP1 PMEPA1 PMM2 PMP22 PMVK PNKD PNRC2 PODN PODXL POLD2 POLR1F POLR1G POLR3E PON2 POSTN POU2F2 PPAN PPIA PPIB PPIF PPIG PPP1CC PPP1R10 PPP1R14B PPP1R15A PPP1R15B PPP1R16A PPP1R18 PPP1R3C PPP1R7 PPP2R2A PPP2R5C PPP3CA PPRC1 PPTC7 PRDM1 PRDX2 PRDX3 PRDX5 PRDX6 PREX1 PREX2 PRF1 PRKAA1 PRKAG2 PRKCB PRKCH PRKDC PRKG1 PRMT1 PRNP PROCR PROM2 PRR15L PRRX1 PRSS23 PRSS8 PSAT1 PSEN1 PSENEN PSIP1 PSMA1 PSMA5 PSMA7 PSMB6 PSMB8 PSMB9 PSMC5 PSMC6 PSMD3 PSMD7 PSME3 PSME3IP1 PTBP1 PTEN PTGDS PTGER2 PTGER4 PTGES PTGES2 PTGES3 PTGFRN PTGS1 PTGS2 PTHLH PTK2 PTK2B PTMA PTMS PTN PTP4A1 PTP4A2 PTP4A3 PTPN1 PTPN2 PTPN22 PTPN6 PTPN7 PTPRC PTPRE PTPRF PTPRG PTPRK PTPRM PTTG1IP PTX3 PUM3 PWP1 PXN PYCARD R3HDM2 RAB10 RAB11B RAB1A RAB1B RAB22A RAB25 RAB27A RAB27B RAB2A RAB31 RAB32 RAB34 RAB5C RAC1 RALGAPA1 RAMP2 RAMP3 RAN RANBP1 RAP1A RAPGEF1 RAPGEF2 RAPGEF5 RAPH1 RARA RARRES1 RASA4 RASAL2 RASD1 RASD2 RASGEF1B RASGRP2 RASL12 RASSF1 RASSF2 RASSF3 RB1 RBBP4 RBBP6 RBBP7 RBCK1 RBIS RBM3 RBM39 RBMS1 RBMS3 RBPJ RBPMS RBX1 RCAN1 RCC1 RCN1 REL RELA RELB RELT REPIN1 RERG RERGL RESF1 RFTN1 RGS1 RGS16 RGS3 RHOA RHOB RHOBTB3 RHOF RHOG RHOH RHOQ RHPN1 RIN2 RIPK2 RNASE1 RND1 RNF144B RNF152 RNF167 RNF19A RNF213 RNF5 RNF7 ROBO4 ROCK1 ROCK2 RORA RPA3 RPIA RPL13A RPL18 RPL23A RPL26 RPL27 RPL4 RPL8 RPLP2 RPS18 RPS19 RPS2 RPS29 RPS3A RPS6 RPS6KB1 RRAD RRBP1 RREB1 RTN4 RUNX1 RUNX1T1 RUNX2 RUNX3 RXRA RYBP S100A10 S100A14 S100A16 S100A2 S100A4 S100A6 S100A8 S100A9 S100P S1PR3 SAA1 SAA2 SAMSN1 SASH1 SAT1 SATB1 SAV1 SBF2 SBNO2 SCAF11 SCD SCGB2A2 SDC1 SDC2 SDC4 SDCBP SDCBP2 SDF2L1 SDHB SEC14L1 SEC23A SEC24D SELE SELENOF SELENOP SELENOS SELL SELPLG SEMA3F SEMA6A SEMA6B SEMA7A SEPHS2 SERINC2 SERINC5 SERPINA1 SERPINA3 SERPINB1 SERPINB5 SERPINB6 SERPINB9 SERPINE1 SERPINE2 SERPINF1 SERPING1 SERPINI1 SERTAD2 SESN3 SET SEZ6L2 SFN SFRP1 SFRP2 SGIP1 SGK1 SGMS2 SH2B3 SH2D2A SH2D3C SH3D19 SH3PXD2A SHC1 SHE SHTN1 SIAH2 SIGIRR SIK2 SINHCAF SIPA1L2 SIRT1 SKAP1 SKAP2 SKI SKIL SKP1 SLA SLA2 SLAMF1 SLAMF8 SLC11A1 SLC11A2 SLC12A2 SLC16A1 SLC16A3 SLC1A3 SLC1A5 SLC20A1 SLC25A1 SLC25A25 SLC25A29 SLC25A32 SLC25A37 SLC25A4 SLC25A5 SLC26A2 SLC29A1 SLC2A3 SLC34A2 SLC38A2 SLC39A1 SLC39A13 SLC39A14 SLC3A2 SLC40A1 SLC43A3 SLC4A7 SLC50A1 SLC6A14 SLC7A1 SLC7A11 SLC7A5 SLC7A8 SLC8A1 SLCO2A1 SLIT3 SMAD1 SMAD2 SMAD3 SMAD5 SMARCA2 SMARCA4 SMARCB1 SMG1 SMIM1 SMOX SMURF2 SMYD3 SNAI1 SNAI2 SNN SNRNP70 SNRPE SNRPG SNW1 SNX5 SNX8 SOCS1 SOCS2 SOCS3 SOD1 SOD2 SOD3 SORBS3 SORL1 SORT1 SOWAHC SOX17 SOX18 SOX4 SP3 SPAG9 SPARC SPARCL1 SPHK1 SPINT2 SPOCK1 SPON1 SPP1 SPRED1 SPRY2 SPSB1 SPTAN1 SPTBN1 SQSTM1 SRA1 SRC SREBF1 SRGAP2C SRGN SRRM1 SRSF1 SRSF2 SRSF9 SSBP3 SSBP4 SSH1 ST13 ST14 ST3GAL1 ST3GAL2 STARD10 STARD13 STAT1 STAT2 STAT3 STAT4 STAT6 STC1 STC2 STEAP4 STK17B STK25 STK40 STMN1 STOML2 STX10 STX16 STX4 STX5 STX7 SUB1 SULF1 SULF2 SUMO3 SUPT16H SUPT4H1 SVBP SVIL SYK SYMPK SYNCRIP SYNGR2 SYNJ2 SYNPO TAC1 TACSTD2 TAF4B TAGLN TAGLN2 TANK TAOK2 TAP1 TAP2 TAPBP TBC1D15 TBC1D5 TBC1D7 TBC1D8 TBC1D9 TBL1XR1 TBX15 TBX2 TBX3 TCAF1 TCEA2 TCEAL1 TCEAL4 TCF4 TCF7 TCF7L2 TCOF1 TCP1 TEAD1 TECR TEK TESMIN TET2 TFAM TFAP2A TFAP2B TFB2M TFCP2L1 TFF1 TFF3 TFPI TFPI2 TFRC TGFB1 TGFBI TGFBR1 TGFBR2 TGFBR3 TGIF1 TGM2 THBS1 THBS2 THEM6 THSD4 THSD7A THY1 TIE1 TIMM17A TIMP1 TIMP2 TIMP3 TINAGL1 TJP1 TKT TLE3 TLE4 TLR2 TM4SF1 TMC6 TMCC3 TMED10 TMED3 TMED9 TMEM107 TMEM109 TMEM176A TMEM176B TMEM184B TMEM233 TMEM256 TMEM259 TMEM45A TMEM98 TMSB4X TNC TNF TNFAIP2 TNFAIP3 TNFAIP6 TNFAIP8 TNFRSF10A TNFRSF10B TNFRSF10D TNFRSF12A TNFRSF18 TNFRSF1A TNFRSF1B TNFRSF21 TNFRSF4 TNFRSF9 TNFSF10 TNFSF12 TNFSF13B TNIP1 TNIP3 TNPO1 TNS1 TNS2 TNS4 TOB1 TOMM20 TOP1 TP53 TP53I11 TPM1 TPM4 TPSAB1 TPSB2 TRAF1 TRAF3 TRAF4 TREM2 TRIB1 TRIB3 TRIM33 TRIM38 TRIM47 TRIM8 TRIP10 TRIP6 TRMT1 TRMT112 TRMT61A TRPS1 TSC22D1 TSC22D3 TSG101 TSHZ1 TSHZ2 TSPAN15 TSPAN3 TSPAN4 TUBA1A TUBA1C TUBA4A TUBB TUBB2B TUBB4B TUFM TVP23A TWNK TXN TXN2 TXNIP TXNL1 TXNRD1 TYMP U2AF2 UBA52 UBC UBE2B UBE2D3 UBE2E1 UBE2E2 UBE2E3 UBE2H UBE2L3 UBE2R2 UBE2S UBE2V2 UBL3 UBR4 UBTD2 UBTF UCP2 UGDH UPF2 UPP1 UQCRC1 UROD USP15 USP2 USP36 USP37 UTP11 UTP14A UTP3 UTRN VAMP2 VAMP5 VAMP8 VAPA VASN VASP VAV3 VCAM1 VCAN VCL VCP VDAC1 VEGFA VEGFB VEGFC VEGFD VIM VMP1 VPS26A VPS28 VPS37A VPS37B VSIG4 VTCN1 VWA1 VWF WBP2 WDR54 WDR74 WFDC1 WIPF1 WIPI1 WNT2 WNT5A WSB1 WWC1 WWP1 XAF1 XBP1 XCL1 XIAP XYLT1 YAP1 YBX1 YTHDC1 YWHAB YWHAE YWHAZ YY1 ZBTB16 ZBTB20 ZBTB43 ZC3H12A ZDHHC9 ZEB1 ZEB2 ZFHX3 ZFP36 ZFP36L1 ZFP36L2 ZFP91 ZMAT3 ZMIZ1 ZMYM2 ZMYND8 ZNF217 ZNF281 ZNF503 ZNF521 ZNF532 ZNF593 ZNF654 ZNFX1 ZNRD2 ZSCAN18 ZYX

Column: 12967_2024_5268_MOESM4_ESM.xlsx-S6_URs_and_DSs_for_each_cancer-Unnamed_2
Genes (204): A2M ADAM12 ADAM15 ADAM9 ADM AGRN AIMP1 ALCAM ALOX5AP ANGPT2 ANGPTL1 ANXA1 APLN APOE APP AREG BMP4 BMP7 C3 CADM1 CADM2 CADM3 CALM1 CALM2 CALM3 CALR CCL11 CCL13 CCL2 CCL20 CCL28 CCL4 CCL5 CCN1 CCN2 CCN5 CD200 CD226 CD24 CD320 CD34 CD40 CD40LG CD58 CD99 CDH2 CDH6 CDHR1 CDHR5 CEACAM1 CFH CLDN11 CLEC11A CLSTN1 CMTM6 COL18A1 COL1A1 COL4A1 COL5A3 COMP CSF1 CX3CL1 CXCL12 CXCL13 CXCL16 CXCL2 CXCL3 CXCL6 DCHS1 DLL1 DSC2 DSG2 EBI3 EFEMP1 EFNB1 EREG F8 FAM3D FAT1 FBN1 FGF13 FGF7 FGF9 FN1 GAS6 GPI GPNMB GREM1 GRN GSTP1 GUCA2A GUCA2B GZMB HDGF HLA-A HLA-C HLA-DMA HLA-DRA HLA-E HLA-F HLA-G HMGB1 HMGB2 HSP90B1 HSPG2 ICAM1 ICAM2 IFNG IGF1 IL11 IL18 IL1RN IL2 IL33 IL34 IL6 INHBA ITGB1 ITGB2 ITGB7 JAG1 JAM2 KITLG LAMA2 LAMB1 LAMB2 LAMC2 LEFTY1 LGALS3 LIF LRPAP1 LTB MANF MDK MIF MMP9 MPZ NAMPT NCAM1 NEGR1 NENF NFASC NID1 NMU NRXN1 NTN4 NUCB2 OSM PCDH9 PDGFA PDGFB PDGFC PECAM1 PGF PLAT PLAU PLXNB2 PROS1 PSAP PTGS2 PTHLH PTN RARRES2 RGMA RPS19 RSPO3 SELE SELL SELP SELPLG SEMA3B SEMA3C SEMA3E SEMA3F SEMA5A SERPINA1 SERPINE1 SERPINE2 SERPING1 SFRP2 SLIT2 SPP1 TFF1 TFPI TGFB1 TGFB3 THBS1 THBS2 THBS4 TIGIT TIMP1 TNC TNF TNFSF10 TNFSF12 UCN2 VCAM1 VEGFA VEGFC VWF WNT2 WNT5A XCL1 XCL2
